Paper: PMC12226361
Source: Rummagene, which extracts columns of genes from supplementary tables. Genes are given as human symbols even where the study used another organism, and not in the table's order.

Column: mmc1.docx-2-BioGRID_Reported_in_at_least_two_publications
Genes (16): UBE2D3, UBE2D1, MEOX2, DDX23, MOV10, VIRMA, ZBTB48, TRIM26, UBE2E3, UTP14A, UBE2D2, UBE2O, UBE2D4, MKRN3, IGF2BP3, RPS20

Column: mmc1.docx-2-STRING_Interaction_score_0_5
Genes (5): UBXN6, AKIRIN2, UBE2D3, UBE2D2, CMAS

Column: mmc1.docx-2-IntAct_Confidence_value_0_5
Genes (20): SPRED1, RNF11, UBE2E3, HAUS6, HAUS5, TARDBP, TRIM26, COQ8A, UBE2D1, UBE2D2, HIP1, UBE2D4, CASP6, TERF1, UBE2D3, RAN, SNCA, HAUS8, WFS1, HSPB1
